Paper: PMC7439317
Source: Rummagene, which extracts columns of genes from supplementary tables. Genes are given as human symbols even where the study used another organism, and not in the table's order.

Column: aaz4125_Table_S6.xlsx-Sheet1-NODE
Caption: aaz4125_Table_S6.xlsx
Genes (35): BDKRB2, NET1, CDKN1A, CREB1, TP53, MYC, PDGFRB, ZHX2, SOAT1, MDM2, WNK3, EGFR, MAPK8, PPM1D, CDKN2A, CD44, OLIG2, SLC12A2, ATM, PRRT2, MAP2K7, ZEB1, RAC1, CDC42, CDKN2B, TWIST1, TGFB1, SRC, SOX2, AKT1, JUN, GSK3B, SNAI1, RHOA, PTEN
